Source: Rummagene, which extracts columns of genes from supplementary tables. Genes are given as human symbols even where the study used another organism, and not in the table's order.

Genes (13): CTSZ, FCER1G, FMO1, FURIN, GAPDH, LUM, NNAT, NRN1, PEG10, SLC11A1, STAT5A, TBP, TREM2
Column: pone.0052672.s006.doc-0-Unnamed_0
Caption: cDNA Synthesis Kit (Bio-Rad, Hercules, CA). RT-PCR was performed in triplicate using sequence-specific primers (**Table S4**)  Human oligonucleotide sequences of primers used for real-time RT-PCR.(DOC)  Click here for additional data file

Paper: PMC3530456
